Paper: PMC6307518
Gene lists read by software from the paper's tables and supplementary files (Rummagene). Names were converted to human gene symbols, whatever the organism studied; row order is not kept.

Column: etm-17-01-0017.nxml--Unnamed_0
Caption: RAGE in the rat renal tissues, and decreased the expression of SIRT1 (Fig. 6; **Table II**)  Expression levels of HMGB1, IL-6, PPAR, RAGE, NF-κB, TLR4, SIRT1 and TNF-α mRNA in kidney tissuesGeneHMGB1IL-6PPARRAGENF-κBTLR4SIRT1TNF-α
Genes (5): HMGB1 SIRT1 TLR4 PPARA IL6
